Paper: PMC13739570 (part 1 of 3)
Gene lists read by software from the paper's tables and supplementary files (Rummagene). Names were converted to human gene symbols, whatever the organism studied; row order is not kept.

Column: Table4.xlsx-Sheet1-Gene
Genes (283): ADGRG5, AGAP2, AIF1, AIM2, ALOX5AP, AOAH, APBB1IP, ARHGAP15, ARHGAP25, ARHGAP30, ARHGAP9, ARL11, BCL11B, BCL2A1, BIN2, BTK, C11orf21, C1QB, C1QC, C3, CARD11, CASP1, CCL22, CCL5, CCR1, CCR2, CCR4, CCR5, CCR7, CD180, CD1C, CD1D, CD1E, CD2, CD200R1, CD244, CD247, CD27, CD300A, CD300LF, CD33, CD37, CD3D, CD3E, CD3G, CD4, CD40LG, CD48, CD5, CD52, CD53, CD6, CD72, CD74, CD84, CD86, CD8A, CD96, CEACAM21, CHST11, CIITA, CLEC10A, CLEC7A, CLIC2, CORO1A, CPVL, CRTAM, CSF1R, CSF2RA, CSF2RB, CSF3R, CST7, CTSC, CTSS, CXCR3, CXCR4, CXCR6, CYBB, CYTH4, CYTIP, DAPP1, DOCK10, DOCK2, DOK2, DPEP2, EBI3, EPSTI1, EVI2A, EVI2B, FAM78A, FCER1G, FCHO1, FCMR, FERMT3, FGD2, FGD3, FLT3, FMNL3, FYB1, GAB3, GAPT, GBP1, GBP2, GBP4, GBP5, GIMAP4, GMFG, GPR132, GPR171, GPR174, GPR65, GPRIN3, GPSM3, GZMA, GZMK, HAPLN3, HAVCR2, HCK, HCLS1, HLA-DOA, HLA-DOB, HLA-DPA1, HLA-DPB1, HLA-DQA1, HLA-DRA, HLA-DRB1, HVCN1, ICAM3, ICOS, IFI16, IGSF6, IKZF3, IL10RA, IL12RB1, IL15, IL16, IL18BP, IL21R, IL2RA, IL2RB, IL7R, INPP5D, IRAG2, IRF4, IRF8, ITGA4, ITGAL, ITGAM, ITGAX, ITGB2, ITGB7, ITK, JAK3, JAML, KLHL6, KLRB1, LAIR1, LAPTM5, LAX1, LCP2, LGALS9, LILRB1, LILRB2, LILRB4, LPAR5, LRRC25, LSP1, LST1, LY75, LY86, LY9, MAP4K1, MCUB, MFNG, MICB, MILR1, MNDA, MPEG1, MS4A6A, MYO1F, NCF1, NCF2, NCF4, NCKAP1L, NKG7, NLRC3, NPL, P2RY10, P2RY13, PARP15, PARVG, PDCD1LG2, PIK3CD, PIK3CG, PIK3R5, PIK3R6, PLAC8, PLCB2, PLCG2, PLEK, PLXNC1, POU2AF1, PPP1R16B, PPP1R18, PRF1, PRR5L, PSTPIP1, PTAFR, PTPN22, PTPN7, PTPRC, PYHIN1, RAC2, RASAL3, RASSF4, RASSF5, RCSD1, RGS18, RUNX3, S1PR4, SAMHD1, SAMSN1, SASH3, SCIMP, SELL, SELPLG, SEMA7A, SERPINB9, SH2D2A, SIGLEC10, SIGLEC7, SIRPB2, SIRPG, SIT1, SKAP1, SLA, SLA2, SLAMF1, SLAMF6, SLAMF7, SLAMF8, SLC15A3, SLC7A7, SLCO2B1, SNX20, SP140, SPI1, SPN, ST8SIA4, STAT4, STK10, STX11, SUSD3, TAGAP, TASL, TBX21, TESPA1, TFEC, THEMIS, THEMIS2, TIGIT, TIPE2, TLR10, TLR2, TLR6, TMC8, TMEM156, TMEM273, TMEM71, TNFRSF1B, TNFRSF9, TNFSF13B, TNFSF14, TNFSF8, TRAF3IP3, TRAT1, TRPV2, UBASH3A, VAV1, WAS, WDFY4, WIPF1, ZAP70

Column: Table5.xlsx-STable_5_DEGs_Between_High_and-Tag
Genes (691): AADACL3, AARSD1, ABCC9, ABCD2, ABI3BP, ACTBL2, ACTL9, ACY3, ADAM30, ADAMDEC1, ADAMTS20, ADAMTS5, ADAMTS6, ADAMTSL1, ADGRE1, ADGRE3, ADGRG5, ADGRL3, ADRA1A, AFP, AIM2, ALG1L2, AMTN, ANGPT1, ANK1, ANKFN1, ANKRD18B, ANO4, ANO5, AOX1, APOBEC3D, APOBEC3G, APOH, AQP5, ARGFX, ARHGAP20, ARHGDIG, ARL11, ARL5C, ARL6IP4, ARRDC5, ARSF, ASB5, ASGR2, ASIC2, ATOH7, ATP6V0A4, ATP8B4, AVPR1A, B3GNT6, B4GALNT2, BCL11B, BDNF, BECN2, BHLHE22, BNC2, BPIFA1, BPIFB6, BRINP1, BRINP3, BRS3, BRSK2, BTBD17, BTNL8, C10orf53, C10orf90, C16orf82, C1QL4, C20orf204, C2CD4A, C4orf51, C7orf33, C8orf44-SGK3, CA5A, CADM3, CARD6, CASP14, CASQ1, CCDC177, CCDC68, CCER2, CCKBR, CCL1, CCL13, CCL18, CCL8, CCN5, CCNI2, CCNP, CCR2, CCR5, CCR7, CCR8, CD180, CD1C, CD1E, CD200R1, CD209, CD226, CD244, CD28, CD300E, CD38, CD3G, CD40LG, CD5L, CD84, CD96, CDH15, CDH19, CDH8, CEACAM3, CEP15, CFAP206, CFAP221, CHI3L1, CHL1, CHRNB2, CIDEC, CLCA2, CLCA4, CLCN1, CLEC12A, CLEC2A, CLEC2L, CLNK, CLPSL1, CNGB1, CNTN5, COL9A1, CPT1B, CR1, CRHR2, CRX, CRYGB, CSMD1, CST11, CST9L, CXCL9, CXCR2, CXCR3, CYP19A1, CYP2D7, CYP2F1, CYP4F8, CYSLTR1, DCAF12L2, DCSTAMP, DDIT4L, DDO, DEFB132, DGKB, DGKG, DHRS9, DKKL1, DLL3, DLX3, DLX6, DMC1, DMRTA2, DNTT, DPEP2NB, DPPA3, DPPA4, DRC11, DRGX, DSC1, DSC3, DSCAM, DSG3, DSG4, DTHD1, DUOX2, ECHDC3, EIF4E1B, ELAPOR2, ENPP6, ENPP7, EPHA8, EPHX3, ERN2, ETV4, EXD1, EYA4, F2RL2, FABP12, FAM131C, FAM163B, FAM167A, FASLG, FAT4, FBXO39, FCAR, FCGR3B, FCRL6, FGF10, FGF17, FGFBP1, FGFBP2, FHAD1, FHL5, FIGN, FKBP1B, FKBP2, FLRT2, FLT3, FMR1NB, FOXE3, FOXI1, FOXP2, FRMD5, FSD1, FYB1, GABRA3, GABRB2, GADL1, GALP, GAPT, GATA3, GBP5, GCNT4, GCSAML, GFAP, GFRA4, GHRHR, GJB4, GLB1L3, GLIS1, GLT6D1, GP9, GPC5, GPM6A, GPR141, GPR149, GPR174, GPR179, GPR18, GPR37L1, GPR78, GPR82, GPRIN3, GRAP2, GRIA3, GRIN2A, GSX1, GTF2H4, H1-7, H2AC13, H3-7, H4C12, H4C14, HDAC10, HFM1, HLA-DOB, HMCN1, HORMAD1, HOXA4, HOXB1, HOXB3, HOXC11, HOXC13, HOXC8, HOXD10, HPGD, HPSE2, HS3ST3A1, HS3ST3B1, HSD3B1, HTR2C, ICOS, IFNL1, IFNL2, IGSF11, IL2RB, IL36B, IL40, IL7R, IQCF1, IQCF6, IRF4, ISM1, ITGAD, ITGBL1, ITIH6, ITK, ITLN1, ITPRID1, ITPRIPL1, IYD, JAKMIP1, KCNJ15, KCNS2, KCNT1, KCTD16, KCTD8, KDM4E, KHDC1L, KHDC3L, KIAA0319, KIAA1210, KLB, KLF17, KLHL14, KLHL33, KLLN, KLRB1, KLRF1, KRT12, KRT24, KRT33A, KRT33B, KRT84, KRTAP1-1, KRTAP1-3, KRTAP16-1, KRTAP4-3, KRTAP5-9, KY, KYNU, L1CAM, L3MBTL4, LAIR2, LAMA1, LAX1, LDHAL6A, LEP, LEUTX, LGR5, LHFPL1, LHX3, LILRB5, LIPC, LIPF, LRCH2, LRRC14B, LRRC4, LRRK2, LRRTM4, LY6D, LY9, LYPD4, M1AP, MAGEA4, MAGEB1, MAGED4B, MAJIN, MAL, MALRD1, MAP1LC3C, MAS1, MATN4, MBD3L2, MC5R, MCCD1, MCHR2, MEI4, METTL21C, MGAT4D, MIOX, MMP16, MMRN1, MPO, MRGPRE, MRGPRX2, MS4A14, MTNR1A, MUC16, MX2, MYLK3, MYO16, MYO3B, MYOCD, NCAM1, NDST4, NELL1, NEU4, NHSL2, NIBAN3, NKAIN3, NKAPL, NKX2-2, NKX2-4, NLGN1, NLRP9, NOBOX, NOD2, NOG, NPIPB6, NRCAM, NRK, NRXN1, NT5DC4, NTM, NTRK2, NUTM2F, OASL, OCM2, OGDHL, OPCML, OR10AC1, OR11A1, OR12D2, OR13G1, OR14J1, OR1D2, OR1I1, OR2AT4, OR2C3, OR2I1, OR2T7, OR4A47, OR4L1, OR4Q3, OR56A4, OR56B2, OR5AS1, OR5P2, OR6M1, OR7C2, OR7G3, OR8B12, OTOGL, P2RX1, P2RY10, P2RY12, P2RY13, P2RY2, PADI3, PAH, PAK3, PATE2, PATL2, PCDH7, PCDHGA10, PCDHGA8, PCDHGA9, PCDHGB4, PCSK2, PCYT1B, PDCD1LG2, PDE4C, PDIA2, PDZRN4, PGA3, PGAP4, PGC, PGK2, PGR, PIEZO2, PIK3CG, PIK3R2, PIP, PIWIL3, PKD1L2, PKLR, PLA2G10, PLA2G2D, PLCL1, PLEKHD1, PLEKHG7, PLPP7, PMP2, PNMA3, PNMA6A, POF1B, POTEE, POU4F1, POU4F2, PPARGC1A, PPDPFL, PRAMEF18, PRAMEF20, PRDM6, PRH2, PRKCB, PRKG1, PRLR, PRR15, PRR23B, PRR4, PRSS12, PRSS53, PRSS57, PSMA8, PSORS1C1, PTCHD4, PTGDR, PTPN22, PTPRO, PTPRZ1, PURG, PYHIN1, QPCT, RAPSN, RASGRF1, REC114, RERGL, RGPD4, RGS18, RHCG, RHOXF2, RIPOR2, RNF182, ROBO2, RSPO4, RUNX1T1, RXFP1, RXRG, S100B, SACK1C, SAMD3, SAMD7, SAMD9, SAMD9L, SCGB1A1, SCHIP1, SCML4, SCN10A, SCN2B, SCN5A, SCO2, SCRG1, SELL, SEMA3E, SEMA5A, SEPTIN5, SERPINB13, SERPINB2, SERPINB3, SFTPA1, SFTPB, SGIP1, SH2D1A, SH2D1B, SH3TC2, SHISAL1, SIGLEC1, SIGLEC14, SIGLEC6, SIGLEC8, SIRPB2, SIRPG, SIT1, SLAMF1, SLAMF6, SLAMF8, SLAMF9, SLC12A3, SLC12A5, SLC16A7, SLC1A2, SLC1A3, SLC1A6, SLC25A52, SLC26A3, SLC28A3, SLC2A5, SLC32A1, SLC35G3, SLC35G4, SLC36A3, SLC38A4, SLC39A2, SLC47A1, SLC52A1, SLC5A5, SLC5A7, SLC6A19, SLC9A3, SLCO1B3-SLCO1B7, SLCO6A1, SLFN12, SLFN14, SLITRK3, SLITRK4, SLURP1, SMIM23, SMR3A, SNCAIP, SNX20, SOAT2, SOX14, SOX5, SP140L, SPATA12, SPATA18, SPEM3, SPESP1, SPIC, SPINK5, SPN, SPTLC3, SRL, STOX2, STPG3, SUCNR1, SULT1A4, SULT1C2, SULT1C3, SULT4A1, SUN5, SVEP1, SYNDIG1, SYT1, SYT16, SYTL5, TBC1D21, TBC1D26, TBC1D3L, TEKTL1, TENM1, TEX36, TFEC, TGM5, TGM6, THEMIS, THNSL2, THSD7B, TIFAB, TIGIT, TLL1, TLR1, TLR10, TLR3, TLR4, TLR7, TMEM132E, TMEM202, TMEM235, TMEM252, TMEM255A, TMEM52B, TMIGD2, TMT1B, TNF, TNFRSF8, TNFRSF9, TNFSF14, TNFSF8, TRAT1, TREH, TRIM40, TRIM58, TRIM6, TRIM71, TRIML1, TRPC4, TRPM6, TRPV5, TSGA13, TSKS, TTR, UBASH3A, UROC1, USP29, VANGL2, VGLL3, VIPR2, VNN1, VNN2, WDFY4, WDR64, WIF1, XAF1, XAGE1A, XCL1, XCR1, XDH, XPNPEP2, ZAN, ZAR1L, ZBP1, ZBTB20, ZDHHC15, ZNF215, ZNF366, ZNF385D, ZNF593OS, ZNF683, ZNF722, ZNF728, ZNF729, ZNF804A, ZNF831, ZNF883, ZNF99, ZNRF4, ZP1, ZP4, ZSCAN1, ZSCAN20

Column: Table6.xlsx-Sheet_1-Only_DEGs
Genes (633): AADACL3, AARSD1, ABCC9, ABCD2, ABI3BP, ACTBL2, ACTL9, ACY3, ADAM30, ADAMDEC1, ADAMTS20, ADAMTS5, ADAMTS6, ADAMTSL1, ADGRE1, ADGRE3, ADGRL3, ADRA1A, AFP, ALG1L2, AMTN, ANGPT1, ANK1, ANKFN1, ANKRD18B, ANO4, ANO5, AOX1, APOBEC3D, APOBEC3G, APOH, AQP5, ARGFX, ARHGAP20, ARHGDIG, ARL5C, ARL6IP4, ARRDC5, ARSF, ASB5, ASGR2, ASIC2, ATOH7, ATP6V0A4, ATP8B4, AVPR1A, B3GNT6, B4GALNT2, BDNF, BECN2, BHLHE22, BNC2, BPIFA1, BPIFB6, BRINP1, BRINP3, BRS3, BRSK2, BTBD17, BTNL8, C10orf53, C10orf90, C16orf82, C1QL4, C20orf204, C2CD4A, C4orf51, C7orf33, C8orf44-SGK3, CA5A, CADM3, CARD6, CASP14, CASQ1, CCDC177, CCDC68, CCER2, CCKBR, CCL1, CCL13, CCL18, CCL8, CCN5, CCNI2, CCNP, CCR8, CD209, CD226, CD28, CD300E, CD38, CD5L, CDH15, CDH19, CDH8, CEACAM3, CEP15, CFAP206, CFAP221, CHI3L1, CHL1, CHRNB2, CIDEC, CLCA2, CLCA4, CLCN1, CLEC12A, CLEC2A, CLEC2L, CLNK, CLPSL1, CNGB1, CNTN5, COL9A1, CPT1B, CR1, CRHR2, CRX, CRYGB, CSMD1, CST11, CST9L, CXCL9, CXCR2, CYP19A1, CYP2D7, CYP2F1, CYP4F8, CYSLTR1, DCAF12L2, DCSTAMP, DDIT4L, DDO, DEFB132, DGKB, DGKG, DHRS9, DKKL1, DLL3, DLX3, DLX6, DMC1, DMRTA2, DNTT, DPEP2NB, DPPA3, DPPA4, DRC11, DRGX, DSC1, DSC3, DSCAM, DSG3, DSG4, DTHD1, DUOX2, ECHDC3, EIF4E1B, ELAPOR2, ENPP6, ENPP7, EPHA8, EPHX3, ERN2, ETV4, EXD1, EYA4, F2RL2, FABP12, FAM131C, FAM163B, FAM167A, FASLG, FAT4, FBXO39, FCAR, FCGR3B, FCRL6, FGF10, FGF17, FGFBP1, FGFBP2, FHAD1, FHL5, FIGN, FKBP1B, FKBP2, FLRT2, FMR1NB, FOXE3, FOXI1, FOXP2, FRMD5, FSD1, GABRA3, GABRB2, GADL1, GALP, GATA3, GCNT4, GCSAML, GFAP, GFRA4, GHRHR, GJB4, GLB1L3, GLIS1, GLT6D1, GP9, GPC5, GPM6A, GPR141, GPR149, GPR179, GPR18, GPR37L1, GPR78, GPR82, GRAP2, GRIA3, GRIN2A, GSX1, GTF2H4, H1-7, H2AC13, H3-7, H4C12, H4C14, HDAC10, HFM1, HMCN1, HORMAD1, HOXA4, HOXB1, HOXB3, HOXC11, HOXC13, HOXC8, HOXD10, HPGD, HPSE2, HS3ST3A1, HS3ST3B1, HSD3B1, HTR2C, IFNL1, IFNL2, IGSF11, IL36B, IL40, IQCF1, IQCF6, ISM1, ITGAD, ITGBL1, ITIH6, ITLN1, ITPRID1, ITPRIPL1, IYD, JAKMIP1, KCNJ15, KCNS2, KCNT1, KCTD16, KCTD8, KDM4E, KHDC1L, KHDC3L, KIAA0319, KIAA1210, KLB, KLF17, KLHL14, KLHL33, KLLN, KLRF1, KRT12, KRT24, KRT33A, KRT33B, KRT84, KRTAP1-1, KRTAP1-3, KRTAP16-1, KRTAP4-3, KRTAP5-9, KY, KYNU, L1CAM, L3MBTL4, LAIR2, LAMA1, LDHAL6A, LEP, LEUTX, LGR5, LHFPL1, LHX3, LILRB5, LIPC, LIPF, LRCH2, LRRC14B, LRRC4, LRRK2, LRRTM4, LY6D, LYPD4, M1AP, MAGEA4, MAGEB1, MAGED4B, MAJIN, MAL, MALRD1, MAP1LC3C, MAS1, MATN4, MBD3L2, MC5R, MCCD1, MCHR2, MEI4, METTL21C, MGAT4D, MIOX, MMP16, MMRN1, MPO, MRGPRE, MRGPRX2, MS4A14, MTNR1A, MUC16, MX2, MYLK3, MYO16, MYO3B, MYOCD, NCAM1, NDST4, NELL1, NEU4, NHSL2, NIBAN3, NKAIN3, NKAPL, NKX2-2, NKX2-4, NLGN1, NLRP9, NOBOX, NOD2, NOG, NPIPB6, NRCAM, NRK, NRXN1, NT5DC4, NTM, NTRK2, NUTM2F, OASL, OCM2, OGDHL, OPCML, OR10AC1, OR11A1, OR12D2, OR13G1, OR14J1, OR1D2, OR1I1, OR2AT4, OR2C3, OR2I1, OR2T7, OR4A47, OR4L1, OR4Q3, OR56A4, OR56B2, OR5AS1, OR5P2, OR6M1, OR7C2, OR7G3, OR8B12, OTOGL, P2RX1, P2RY12, P2RY2, PADI3, PAH, PAK3, PATE2, PATL2, PCDH7, PCDHGA10, PCDHGA8, PCDHGA9, PCDHGB4, PCSK2, PCYT1B, PDE4C, PDIA2, PDZRN4, PGA3, PGAP4, PGC, PGK2, PGR, PIEZO2, PIK3R2, PIP, PIWIL3, PKD1L2, PKLR, PLA2G10, PLA2G2D, PLCL1, PLEKHD1, PLEKHG7, PLPP7, PMP2, PNMA3, PNMA6A, POF1B, POTEE, POU4F1, POU4F2, PPARGC1A, PPDPFL, PRAMEF18, PRAMEF20, PRDM6, PRH2, PRKCB, PRKG1, PRLR, PRR15, PRR23B, PRR4, PRSS12, PRSS53, PRSS57, PSMA8, PSORS1C1, PTCHD4, PTGDR, PTPRO, PTPRZ1, PURG, QPCT, RAPSN, RASGRF1, REC114, RERGL, RGPD4, RHCG, RHOXF2, RIPOR2, RNF182, ROBO2, RSPO4, RUNX1T1, RXFP1, RXRG, S100B, SACK1C, SAMD3, SAMD7, SAMD9, SAMD9L, SCGB1A1, SCHIP1, SCML4, SCN10A, SCN2B, SCN5A, SCO2, SCRG1, SEMA3E, SEMA5A, SEPTIN5, SERPINB13, SERPINB2, SERPINB3, SFTPA1, SFTPB, SGIP1, SH2D1A, SH2D1B, SH3TC2, SHISAL1, SIGLEC1, SIGLEC14, SIGLEC6, SIGLEC8, SLAMF9, SLC12A3, SLC12A5, SLC16A7, SLC1A2, SLC1A3, SLC1A6, SLC25A52, SLC26A3, SLC28A3, SLC2A5, SLC32A1, SLC35G3, SLC35G4, SLC36A3, SLC38A4, SLC39A2, SLC47A1, SLC52A1, SLC5A5, SLC5A7, SLC6A19, SLC9A3, SLCO1B3-SLCO1B7, SLCO6A1, SLFN12, SLFN14, SLITRK3, SLITRK4, SLURP1, SMIM23, SMR3A, SNCAIP, SOAT2, SOX14, SOX5, SP140L, SPATA12, SPATA18, SPEM3, SPESP1, SPIC, SPINK5, SPTLC3, SRL, STOX2, STPG3, SUCNR1, SULT1A4, SULT1C2, SULT1C3, SULT4A1, SUN5, SVEP1, SYNDIG1, SYT1, SYT16, SYTL5, TBC1D21, TBC1D26, TBC1D3L, TEKTL1, TENM1, TEX36, TGM5, TGM6, THNSL2, THSD7B, TIFAB, TLL1, TLR1, TLR3, TLR4, TLR7, TMEM132E, TMEM202, TMEM235, TMEM252, TMEM255A, TMEM52B, TMIGD2, TMT1B, TNF, TNFRSF8, TREH, TRIM40, TRIM58, TRIM6, TRIM71, TRIML1, TRPC4, TRPM6, TRPV5, TSGA13, TSKS, TTR, UROC1, USP29, VANGL2, VGLL3, VIPR2, VNN1, VNN2, WDR64, WIF1, XAF1, XAGE1A, XCL1, XCR1, XDH, XPNPEP2, ZAN, ZAR1L, ZBP1, ZBTB20, ZDHHC15, ZNF215, ZNF366, ZNF385D, ZNF593OS, ZNF683, ZNF722, ZNF728, ZNF729, ZNF804A, ZNF831, ZNF883, ZNF99, ZNRF4, ZP1, ZP4, ZSCAN1, ZSCAN20

Column: Table6.xlsx-Sheet_1-Only_WGCNA
Genes (225): AGAP2, AIF1, ALOX5AP, AOAH, APBB1IP, ARHGAP15, ARHGAP25, ARHGAP30, ARHGAP9, BCL2A1, BIN2, BTK, C11orf21, C1QB, C1QC, C3, CARD11, CASP1, CCL22, CCL5, CCR1, CCR4, CD1D, CD2, CD247, CD27, CD300A, CD300LF, CD33, CD37, CD3D, CD3E, CD4, CD48, CD5, CD52, CD53, CD6, CD72, CD74, CD86, CD8A, CEACAM21, CHST11, CIITA, CLEC10A, CLEC7A, CLIC2, CORO1A, CPVL, CRTAM, CSF1R, CSF2RA, CSF2RB, CSF3R, CST7, CTSC, CTSS, CXCR4, CXCR6, CYBB, CYTH4, CYTIP, DAPP1, DOCK10, DOCK2, DOK2, DPEP2, EBI3, EPSTI1, EVI2A, EVI2B, FAM78A, FCER1G, FCHO1, FCMR, FERMT3, FGD2, FGD3, FMNL3, GAB3, GBP1, GBP2, GBP4, GIMAP4, GMFG, GPR132, GPR171, GPR65, GPSM3, GZMA, GZMK, HAPLN3, HAVCR2, HCK, HCLS1, HLA-DOA, HLA-DPA1, HLA-DPB1, HLA-DQA1, HLA-DRA, HLA-DRB1, HVCN1, ICAM3, IFI16, IGSF6, IKZF3, IL10RA, IL12RB1, IL15, IL16, IL18BP, IL21R, IL2RA, INPP5D, IRAG2, IRF8, ITGA4, ITGAL, ITGAM, ITGAX, ITGB2, ITGB7, JAK3, JAML, KLHL6, LAIR1, LAPTM5, LCP2, LGALS9, LILRB1, LILRB2, LILRB4, LPAR5, LRRC25, LSP1, LST1, LY75, LY86, MAP4K1, MCUB, MFNG, MICB, MILR1, MNDA, MPEG1, MS4A6A, MYO1F, NCF1, NCF2, NCF4, NCKAP1L, NKG7, NLRC3, NPL, PARP15, PARVG, PIK3CD, PIK3R5, PIK3R6, PLAC8, PLCB2, PLCG2, PLEK, PLXNC1, POU2AF1, PPP1R16B, PPP1R18, PRF1, PRR5L, PSTPIP1, PTAFR, PTPN7, PTPRC, RAC2, RASAL3, RASSF4, RASSF5, RCSD1, RUNX3, S1PR4, SAMHD1, SAMSN1, SASH3, SCIMP, SELPLG, SEMA7A, SERPINB9, SH2D2A, SIGLEC10, SIGLEC7, SKAP1, SLA, SLA2, SLAMF7, SLC15A3, SLC7A7, SLCO2B1, SP140, SPI1, ST8SIA4, STAT4, STK10, STX11, SUSD3, TAGAP, TASL, TBX21, TESPA1, THEMIS2, TIPE2, TLR2, TLR6, TMC8, TMEM156, TMEM273, TMEM71, TNFRSF1B, TNFSF13B, TRAF3IP3, TRPV2, VAV1, WAS, WIPF1, ZAP70

Column: Table6.xlsx-Sheet_1-DEGs_AND_WGCNA
Genes (58): ADGRG5, AIM2, ARL11, BCL11B, CCR2, CCR5, CCR7, CD180, CD1C, CD1E, CD200R1, CD244, CD3G, CD40LG, CD84, CD96, CXCR3, FLT3, FYB1, GAPT, GBP5, GPR174, GPRIN3, HLA-DOB, ICOS, IL2RB, IL7R, IRF4, ITK, KLRB1, LAX1, LY9, P2RY10, P2RY13, PDCD1LG2, PIK3CG, PTPN22, PYHIN1, RGS18, SELL, SIRPB2, SIRPG, SIT1, SLAMF1, SLAMF6, SLAMF8, SNX20, SPN, TFEC, THEMIS, TIGIT, TLR10, TNFRSF9, TNFSF14, TNFSF8, TRAT1, UBASH3A, WDFY4

Column: Table7.xlsx-Ferroptosis-related_genes-Gene_Symbol
Genes (1071): ABCA4, ABCB10, ABCB6, ABCC1, ABCC5, ABCF3, ABRAXAS2, ACADSB, ACO1, ACOT7, ACSL1, ACSL3, ACSL4, ACSL5, ACSL6, ACTB, ACTBL2, ACTC1, ACTR1B, ACTR2, ACVR1B, ADAM15, ADAR, ADCY10, ADIPOR1, ADORA2A, ADSS2, AGPS, AHCY, AHCYL1, AIFM1, AIFM2, AIM2, AKAP1, AKR1C1, AKR1C2, AKR1C3, AKT1, ALAS2, ALB, ALDH1A1, ALDH1A3, ALDH1L1, ALDH1L2, ALDH3A2, ALDH7A1, ALDOA, ALG3, ALKBH5, ALOX12, ALOX12B, ALOX15, ALOX15B, ALOX5, ALYREF, AMBRA1, AMER1, ANKHD1, ANKRD1, ANO1, ANO6, ANP32A, ANP32B, ANXA1, ANXA2, ANXA3, ANXA4, ANXA5, APEX1, APOC1, APOE, APOL3, APP, AR, ARCN1, ARG2, ARHGAP6, ARMC5, ARPC1A, ASAH2, ASCL4, ASXL1, ASXL2, ATF2, ATF3, ATF4, ATF6, ATG16L1, ATG5, ATG7, ATIC, ATL1, ATM, ATP5F1A, ATP5F1B, ATP6V1E1, AURKA, AVP, BACH1, BAMBI, BANF1, BAP1, BCAP31, BCAR3, BCAT2, BCL2, BECN1, BEX1, BGN, BIRC5, BMAL1, BNC1, BNIP3, BNIP3L, BRAF, BRD4, BSG, BTN3A1, C19orf12, C1QBP, C1QL3, C1QTNF6, C8orf76, CA9, CAD, CALCOCO2, CAPG, CARS1, CASK, CASP2, CASP6, CASP8, CAV1, CBS, CBX3, CBX5, CCDC124, CCL5, CCNB1, CCT3, CCT4, CCT5, CCT6A, CCT8, CD274, CD276, CD36, CD44, CD59, CD82, CDC25A, CDC42, CDCA7, CDH2, CDH4, CDK1, CDK12, CDK14, CDKN1A, CDKN2A, CDO1, CEACAM5, CEBPA, CELF2, CENPF, CEP290, CERS6, CFL1, CFTR, CHAC1, CHEK2, CHMP1A, CHMP5, CHMP6, CHPF, CIAO1, CIAO2A, CIRBP, CISD1, CISD2, CISD3, CKB, CLTB, CMKLR1, CNBP, CNTNAP4, COL5A1, COMMD10, COPA, COPB1, COPB2, COPE, COPG1, COPG2, COPZ1, COQ2, COX4I1, COX5B, COX7A1, COXFA4, CP, CPEB4, CPLX2, CPS1, CPT1A, CREB1, CRIM1, CRY1, CRY2, CSRP2, CST1, CST4, CSTA, CTH, CTNNB1, CTNND1, CTSB, CTSE, CTSZ, CUL4A, CUL4B, CUL9, CX3CL1, CXCR4, CYB5R1, CYBB, CYGB, CYLD, CYP24A1, DAZAP1, DCAF8, DCD, DDB1, DDHD2, DDIT4, DDR2, DECR1, DECR2, DHCR7, DHODH, DHX9, DIAPH3, DKK1, DLD, DLST, DLX2, DNAJA1, DNAJA2, DNAJB6, DNAJC12, DNAJC7, DNAJC9, DNM1L, DNMT1, DNMT3B, DPEP1, DPP4, DPP9, DPYSL2, DUOX1, DUSP26, DUSP4, DUT, ECH1, EEF1A1, EEF2, EFEMP1, EFTUD2, EGFR, EGLN1, EHHADH, EHMT2, EIF2AK3, EIF3H, EIF4A1, EIF4H, EIF5, ELAVL1, ELOB, ELOC, EMP1, ENO1, ENO2, EP300, EPAS1, EPHA2, ERBB2, ERCC6, ERH, ERN1, ERVW-1, ESR1, ETFA, ETV4, EWSR1, EZH2, FABP1, FABP4, FADS1, FADS2, FAM120A, FANCD2, FARSB, FASN, FASTKD4, FAT1, FBLN1, FBXO31, FBXO45, FBXW7, FCN3, FDFT1, FDX1, FFAR2, FGF21, FGF4, FGFR1, FGFR4, FH, FHL2, FHOD1, FKBP2, FKBP3, FKBP8, FLT3, FMR1, FOSL2, FOXA2, FOXC1, FOXI2, FOXI3, FOXK1, FOXK2, FOXN4, FOXO1, FOXP1, FPR2, FSCN1, FTH1, FTL, FTMT, FUNDC1, FUS, FXN, FXR1, FXYD6, FZD7, G0S2, G3BP1, G6PD, GABARAPL1, GABPB1, GADD45A, GALNT14, GATA3, GCH1, GCLC, GCLM, GCN1, GDPD5, GFRA1, GGT1, GJA1, GLS2, GNAS, GNB1, GNB3, GOLGA4, GOLPH3, GOT1, GPD2, GPI, GPM6A, GPX1, GPX2, GPX3, GPX4, GPX7, GRK4, GRN, GSDMD, GSK3B, GSS, GSTM3, GSTP1, GSTZ1, GUCY1A1, H1-1, H1-10, H1-2, H1-3, H1-4, H1-5, H2AC1, H2AC21, H2AX, H2BC12, H4C1, HACE1, HADHA, HADHB, HAMP, HAT1, HCAR1, HCFC1, HCFC2, HCRT, HDAC10, HDDC3, HDLBP, HECTD3, HECW1, HELLS, HIF1A, HILPDA, HIPK3, HIVEP3, HJURP, HK2, HLF, HMGB1, HMGB3, HMGCL, HMGCR, HMGCS1, HMGN1, HMOX1, HNF4A, HNRNPA1, HNRNPA2B1, HNRNPA3, HNRNPC, HNRNPD, HNRNPL, HNRNPM, HP, HPCAL1, HRNR, HSDL2, HSP90AA1, HSP90B1, HSPA5, HSPA8, HSPA9, HSPB1, HSPG2, HTR1D, HTR2B, HUWE1, IARS1, IBA57, ICAM1, ID1, ID3, IDH1, IDH2, IDO1, IFNG, IGF2BP1, IGF2BP2, IGF2BP3, IGFBP7, IKBKG, IL1B, IL2, IL4I1, IL6, INSR, IREB2, IRF1, IRF8, ISCA2, ISYNA1, ITCH, ITGA6, ITGB5, ITGB8, ITIH3, JAM3, JUN, KAT2A, KAT5, KBTBD3, KBTBD7, KCTD10, KDM1A, KDM3B, KDM4A, KDM5C, KEAP1, KHDRBS1, KIAA1614, KLB, KLF11, KLF15, KLF2, KLF6, KLHDC2, KMT2D, KPNA2, KPNB1, KPRP, KRAS, KRT1, KRT10, KRT14, KRT16, KRT17, KRT18, KRT19, KRT2, KRT5, KRT6A, KRT6B, KRT9, KSR2, LACTB, LAMP2, LAMTOR5, LANCL2, LASP1, LCN2, LCP2, LDHA, LDHB, LGALS1, LGALS3, LGMN, LIFR, LILRB1, LMNB1, LONP1, LPCAT1, LPCAT2, LPCAT3, LPIN1, LPIN2, LPIN3, LRFN5, LRP8, LRPPRC, LTBP2, LTBP4, LTBR, LTF, MAD2L2, MAFG, MAGED2, MAL2, MALT1, MAP1LC3A, MAP1LC3B, MAP1LC3C, MAP3K5, MAP4, MAP4K4, MAPK1, MAPK3, MAPK8, MAPT, MARCHF6, MAT2A, MBOAT7, MBTPS1, MCM5, MCOLN1, MCU, MDH1, MDH2, MDM2, MDM4, ME1, MEF2C, MELTF, MEMO1, MEN1, MERTK, METTL14, METTL16, METTL17, METTL3, MEX3A, MFGE8, MGST1, MIF, MIOX, MITD1, MMD, MMP2, MPHOSPH10, MPO, MRPL19, MSRB3, MT1G, MTCH1, MTOR, MUC1, MUC16, MUC20, MYB, MYC, MYCN, MYEOV, MYH10, MYH16, MYH9, MYL12A, MYL6B, MYO9B, MYOF, NACA, NADK, NAMPT, NAP1L1, NAP1L4, NAP1L5, NAT10, NCOA4, NDFIP1, NDUFS7, NEDD4, NEDD4L, NET1, NF2, NFE2L1, NFE2L2, NFKB1, NFKBIA, NFS1, NGB, NGLY1, NINJ1, NKAP, NLRP2, NLRP3, NLRP7, NNT, NOL10, NOLC1, NOTCH2, NOX1, NOX4, NPEPPS, NPM1, NQO1, NR1H4, NSUN2, NSUN5, NTRK1, NUPR1, OGDH, OGT, OTUB1, OTUD1, OTUD5, OTUD6A, P4HA1, PANX1, PAQR3, PARK7, PARL, PCBP1, PCBP2, PCBP3, PCDH20, PCDH7, PCDHB14, PCMT1, PCNA, PCSK6, PCSK9, PDCD1, PDCD10, PDE3B, PDGFRB, PDIA3, PDIA4, PDIA6, PDK4, PDP2, PDSS2, PEBP1, PEDS1, PFDN6, PFKFB3, PFN2, PGAM1, PGAM5, PGK1, PGRMC1, PHB1, PHGDH, PHKG2, PIAS1, PIM1, PINK1, PIR, PITX2, PKM, PKN2, PLA2G4A, PLA2G6, PLAG1, PLAUR, PLIN2, PLTP, PLXNA4, PLXNB2, PM20D1, PML, PNO1, POLE2, POLQ, POLR2B, POLR2E, POR, POU2F2, POU6F1, PPARA, PPARGC1A, PPIF, PPP2CA, PRC1, PRDX1, PRDX2, PRDX6, PRKAA1, PRKAA2, PRKCB, PRKCSH, PRMT1, PRMT3, PRMT5, PRMT7, PRMT9, PRNP, PROK2, PROM2, PROX1, PRPF8, PRRX2, PSAP, PSEN1, PSMA1, PSMD8, PSME1, PTBP1, PTEN, PTGER3, PTGS2, PYCR1, PYM1, QSOX1, RAB13, RAB14, RACK1, RB1, RB1CC1, RBBP4, RBBP7, RBCK1, RBM10, RBM15, RBMS1, RBMX, RBX1, RCN2, RELA, REST, RETREG1, RHOT1, RIPK1, RIPK3, RNF113A, RNF182, RNF31, RPA2, RPA3, RPL10, RPL11, RPL13A, RPL15, RPL24, RPL26, RPL30, RPL34, RPL36A, RPL38, RPL5, RPL7, RPL7A, RPL8, RPLP0, RPLP2, RPS10, RPS12, RPS13, RPS15, RPS2, RPS23, RPS27A, RPS3, RPS3A, RPS4X, RPS6, RPS6KB2, RPS7, RPSA, RSL1D1, RTL1, RUFY1, RUFY3, RUNX3, RUVBL1, RUVBL2, S100A4, SAT1, SAT2, SC5D, SCARA5, SCD, SCGB1D2, SCUBE3, SEC24B, SELENBP1, SELENOK, SELENOP, SEMA5A, SENP1, SERF2, SERPINB12, SERPINF1, SESN2, SETD7, SETDB1, SF3B1, SF3B2, SFTA3, SFXN3, SGK2, SH3BGRL3, SHARPIN, SHC1, SHH, SIAH2, SIGLEC9, SIRT1, SIRT3, SIRT6, SKP2, SLAMF8, SLC11A1, SLC11A2, SLC12A5, SLC1A5, SLC22A17, SLC25A10, SLC25A13, SLC25A31, SLC27A4, SLC27A5, SLC2A12, SLC31A1, SLC35F2, SLC38A1, SLC38A5, SLC39A14, SLC39A7, SLC39A8, SLC3A2, SLC40A1, SLC47A1, SLC6A14, SLC7A11, SLIRP, SMARCA4, SMARCB1, SMC3, SMG9, SNAI2, SNAP29, SNCA, SND1, SNRPA, SNRPA1, SNRPB, SNRPC, SNRPD1, SNRPD2, SNRPF, SNU13, SOCS1, SOCS2, SOD1, SOD2, SOX15, SOX2, SP1, SPARC, SPAST, SPC25, SPCS2, SPHK1, SPI1, SPINK2, SPP1, SPRR1A, SPTBN2, SPTLC1, SQLE, SQOR, SQSTM1, SREBF1, SRSF2, SRSF8, SRXN1, SSBP1, STAT3, STC1, STC2, STEAP1, STEAP3, STING1, STK11, STOM, STOML2, STUB1, STYK1, SUMO1, SYVN1, TAF15, TAGLN, TALDO1, TAX1BP1, TBC1D5, TBCA, TBK1, TBX5, TCEA1, TECR, TES, TET2, TEX264, TF, TFAP2A, TFCP2L1, TFR2, TFRC, TGFB1, TGFB2, TGFBR1, TIGAR, TIMP1, TIMP2, TLR4, TMED10, TMED8, TMEM164, TNF, TNFAIP3, TNFRSF19, TNFSF11, TNFSF9, TNPO1, TOMM20, TP53, TPD52L2, TPM1, TPM3, TPM4, TRIB3, TRIM11, TRIM21, TRIM26, TRIM28, TRIM3, TRIM33, TRIM36, TRIM46, TRIM47, TRIM54, TRIM59, TRIM6, TRIM69, TRIM7, TRPM4, TRPM7, TRPV1, TRPV4, TTBK2, TTC7B, TUBA1A, TUBA1B, TUBA4B, TUBB4A, TUG1, TXN, TXNIP, TXNL1, TXNRD1, TYMS, TYRO3, UBA1, UBC, UBE2C, UBE2D2, UBE2D3, UBE2G2, UBE2J2, UBE2K, UBE2L3, UBE2N, UBE2O, UBR2, UCHL1, UCHL3, UCHL5, UFL1, UHRF1, ULK1, USF2, USP10, USP11, USP14, USP3, USP31, USP35, USP44, USP7, UTP11, VAMP8, VAPA, VAPB, VCP, VDAC1, VDAC2, VDAC3, VIM, VIRMA, WBP11, WDR5, WDR76, WTAP, WWTR1, XBP1, XRCC5, XRCC6, YAP1, YBX1, YME1L1, YTHDC1, YTHDC2, YTHDF1, YTHDF2, YTHDF3, YWHAB, YWHAE, YWHAG, YWHAZ, YY1, YY2, ZBP1, ZC3H13, ZDHHC16, ZDHHC8, ZEB1, ZFP36, ZNF350, ZNF8, ZRANB1, ZSCAN25

Column: Table8.xlsx-Sheet_1-DEGs_AND_Phosphorylation_related_genes_NOT_Glycolysis_related_genes_NOT_Immune_escape_related_genes_NOT_Ferroptosis_related_genes
Genes (30): ADGRG5, CD180, CD1C, CD1E, CD3G, CD84, CD96, FYB1, GAPT, GBP5, GPR174, GPRIN3, ITK, LAX1, LY9, P2RY10, P2RY13, PYHIN1, RGS18, SIRPB2, SIRPG, SIT1, SLAMF1, SNX20, SPN, THEMIS, TNFSF8, TRAT1, UBASH3A, WDFY4
